Paper: PMC7997610
Source: Rummagene, which extracts columns of genes from supplementary tables. Genes are given as human symbols even where the study used another organism, and not in the table's order.

Column: ehp7466.nxml--Short_names
Caption: thyroid-stimulating hormone receptor (TSHR) were obtained from PubChem Bioassay (Wang et al. 2017c) (see **Table 9**)  Data set of compounds and proteins used for validation showing the calculated molecular docking affinity scores and experimental values of half-maximal activity concentration (AC50) obtained from PubChem BioAssay (Wang et al. 2017c)ESR1ESR2PPARGPPARDVDRTSHR
Genes (5): SRPK1 KDM1A PRDX1 PDS5B PARP1

Column: ehp7466.nxml--Protein
Genes (6): VDR TSHR ESR1 PPARG PPARD ESR2
